Paper: PMC3782424
Source: Rummagene, which extracts columns of genes from supplementary tables. Genes are given as human symbols even where the study used another organism, and not in the table's order.

Column: pbio.1001665.s009.xlsx-Sheet1-Gene
Caption: utilizing real-time RT-PCR and Western blotting for a subset of genes that were regulated (**Table S1**)  Microarray analysis. Human alveolar epithelial cells (Calu-3) were exposed to stretch conditions as an in vitro model for ventilator-induced ALI (24 h stretch at 30% intensity; http://www.ncbi.nlm.nih.gov/projects/geo/query/acc.cgi?acc=GSE27128). A subset of HIF1A-dependent genes were confirmed utilizing real-time RT-PCR and Western blotting. Significant changes in gene expression are displayed as fold change (p<0.05). Confirmation by real-time RT-PCR and Western blotting (unpublished data).(XLSX)  Click here for additional data file
Genes (15): CCN2 CDC42 MMP1 MYBL2 IL1RN PGK1 NT5E TGFA HILPDA SAE1 CD55 EDN1 BIRC5 CXCR4 ENO1
